Source: Rummagene, which extracts columns of genes from supplementary tables. Genes are given as human symbols even where the study used another organism, and not in the table's order.

Genes (493): SNRNP35 NUDT21 RALY HNRNPC TRA2B RAVER1 ZC3H13 NUP85 HNRNPA1 ELAVL4 PHF5A THOC7 NUP107 PPIL1 SNRPB2 SLBP PCBP4 SLU7 RBM42 SNRNP48 RAE1 DDX3X TFIP11 INTS5 INTS6 TOPORS HSPB1 SNRNP40 HNRNPAB SRPK2 CDK11A SPOP ZCCHC8 HNRNPLL CELF1 NONO POLR2H CCAR1 POLR2B NUP160 SNRPD1 RBMXL1 NUP133 THRAP3 DDX17 C9orf78 NUP214 POLR2L RNF34 SART1 TRA2A CLK2 PPIE RALYL PRPF6 NUP35 PRPF18 EEF1A1 RBMXL3 RBM22 FAM32A PRPF8 LSM2 RACK1 SF3A3 RBMX2 EFTUD2 HNRNPA3 EIF3A SRSF1 RBBP6 RNPC3 NELFE RNF20 PRPF39 MAGOHB NOVA1 SMN1 PRPF40B GRSF1 NDC1 GPATCH1 LUZP4 CELF4 HSPA5 NUP98 SF3A1 MFSD11 THOC1 STEEP1 PRPF3 HNRNPU USP39 SF3B1 RBM14 TXNL4A PTBP2 CWC27 RBM47 FMR1 SRSF5 SRSF10 SFSWAP PLRG1 KIN HSPA8 SRSF3 ESS2 CWC15 CLK3 LUC7L3 HNRNPR NUMA1 POLR2E PNN SNRPF XRN2 ZMAT5 HNRNPH2 NUP37 SARNP TARDBP PPIL3 NXF2 EIF4A3 IGF2BP3 HNRNPD TMED10 ELAVL1 WBP4 RBM5 NUP188 SYF2 VIRMA DDX39B CDC40 SEH1L CHERP PPIL2 BUD13 HSPA1A ZC3H18 NUP205 RBMX HSPA1B SRSF4 PRCC DHX38 SRRT SMNDC1 NUP43 SF3B2 THOC3 SNRPD2 SRRM2 TCERG1 LSM4 GEMIN5 HNRNPH3 MYEF2 GTF2F2 PRPF4 RBM8A POLR2J ZRANB2 ZRSR2 NKAP PQBP1 SREK1 CSTF3 DHX57 NSRP1 GEMIN2 SF1 SRSF2 RAVER2 HNRNPF CELF6 NUP50 DDX19A LSM5 FUBP3 RBM15 DDX23 SF3B5 SMU1 YJU2B FRG1 CIRBP CPSF1 PPIH THOC6 SRSF6 FAM50B KHDRBS1 HNRNPCL1 SNRNP70 ZBTB35 LSM8 ELAVL3 TOP1MT CELF2 QKI FAM50A CPSF2 RNF40 NUP54 LSM3 DDX6 TOE1 HNRNPM RBM27 POLR2D BAG2 CTNNBL1 CPSF7 AQR ZC3H4 SRSF11 PTBP3 PAXBP1 INTS1 GPKOW CELF3 DICER1 INTS6L HNRNPH1 MBNL2 MTREX DDX41 GTF2F1 RBM7 SRSF9 CSTF2 LSM10 SDE2 CLNS1A ZMYM3 SRSF12 DDX20 ELAVL2 CDK12 SNRPA1 GCFC2 RBMS1 TAF15 INTS3 SUGP2 CSTF1 CCNQ NCBP3 PAPOLA DDX27 WDR77 MOV10 UPF3B NUP88 HNRNPA1L2 RNF113A SRRM1 ZMAT2 KHDRBS2 YJU2 LUC7L2 ZC3HAV1 CPSF3 PRPF38B ESRP2 ISY1-RAB43 WDR33 SNRNP200 NRIP2 NUP93 CACTIN DDX50 SYMPK PSIP1 AAAS RBM17 XAB2 PRPF31 DDX3Y LSM6 SNRNP25 ZCCHC10 SAP30BP YBX3 CLASRP PRMT2 FUS NXF1 TIAL1 HTATSF1 POLR2C INTS4 KHDRBS3 POM121C SNRPA HSPA6 PUF60 SNRPG TTC14 DNAJC6 SRSF8 CRNKL1 TRIR POLR2I SRPK1 HNRNPL U2SURP PPIL4 SPEN RNGTT LUC7L SF3A2 NUP155 THOC2 RANBP2 ZC3H11A HNRNPA0 RBM39 SNRPE DDX1 ACIN1 PDCD7 DHX8 SEC31B RP9 PPP1CA PRPF19 WTAP ZNF326 RBM4 BUD31 FIP1L1 CELF5 ZCRB1 PPIG PABPC1 PRMT5 CCDC12 MAGOH FYTTD1 CWC25 PABPN1 ZFR PPP1R8 TRIM24 CWC22 SUGP1 ARGLU1 POLR2A TPR DDX46 WDR83 SRP54 SNRNP27 DHX15 WBP11 PPWD1 DHX16 RBM10 PCBP3 MBNL1 CPSF4 LENG1 TIA1 BCAS1 SSB DDX39A C1QBP NUP153 METTL14 DDX19B BCAS2 KHSRP PTBP1 CSTF2T SNURF SFPQ DDX42 POLR2K RBM4B ZNF207 MFAP1 RBM25 CDC5L DDX5 EIF4E GPATCH3 HSPA2 CLK4 CASC3 SNRPC PRP4K METTL3 HNRNPK DNAJC8 RNF213 SNIP1 RBM26 UBL5 HNRNPUL2 POLR2F ESRP1 DHX35 NXF2B SRSF7 NCBP2 SNW1 RBM23 U2AF1 SNRPD3 PCBP2 NXT1 DHX40 PRMT1 PSKH1 FRA10AC1 CPSF6 ZNF346 AGGF1 PPM1G POM121 MBNL3 LSM1 DHX34 NOVA2 RBM45 SYNCRIP SUPT5H DAZAP1 ZNF830 SF3B3 CFAP20 SMC1A PCF11 SRPK3 CD2BP2 NCBP1 PSEN1 CSN3 HNRNPDL NUP62 MSI2 MSI1 THOC5 RBM15B DHX30 DDX18 PCBP1 ILF2 DHX36 POLDIP3 CLP1 HNRNPUL1 GPATCH8 CLK1 FUBP1 TNPO1 PRPF40A YBX1 SAP18 CHTOP NUP210 DDX21 MATR3 BUB3 DHX9 SF3B4 POLR2G RBMXL2 IK SNRPB RNPS1 PRPF38A EIF2S2 LSM7 U2AF2 INTS7 ILF3 CDK10 RBFOX2 ISY1 U2AF1L4 HNRNPA2B1 SNRPN ALYREF HSPA1L RBM3 RNMT NOSIP JUP
Column: Table_1.xlsx-TableS1-Table_S1_Splicing_factors_involved_in_this_study; Table_1.xlsx-TableS3-Unnamed_1
Caption: et al., 2018; Wang et al., 2019; Gong et al., 2020, as shown in **Supplementary Table S1**  Click here for additional data file

Genes (392): GRSF1 SRRM2 NUMA1 SNRPA1 SMN1 ZMAT5 PHF5A HNRNPC HNRNPL NOSIP ZMAT2 ZNF346 FRA10AC1 LSM7 TIA1 PPM1G HNRNPCL1 DDX41 SNRPA SF3B5 LENG1 SRSF11 RNPS1 CDK11A PRPF31 SRRT RNF34 TCERG1 RBM15 SLU7 HNRNPA3 TOPORS PCBP3 FAM32A DDX19A DNAJC8 CWC25 DDX17 ZNF207 DDX42 INTS6 RBMXL1 HNRNPDL TRIM24 XAB2 PTBP2 CELF1 U2AF1L4 TXNL4A DDX6 CCAR1 LSM6 LSM8 PQBP1 PSEN1 MFAP1 PSIP1 FUBP3 LUC7L3 U2AF1 INTS5 CHERP HNRNPD DHX30 NKAP TRIR PPIL3 HSPA8 RBM45 SRSF8 THOC6 MBNL3 MSI2 SNRPB2 MSI1 RBM25 CELF6 RALYL RBFOX2 ARGLU1 SRSF6 TNPO1 SMU1 YBX1 CWC15 SNRNP70 RNF40 NCBP3 SRRM1 DHX34 INTS3 RBMX2 FUS ZCRB1 HNRNPU CLK4 THOC5 ZFR HNRNPH2 SYNCRIP RBM39 RBM3 HNRNPUL2 GPATCH1 RALY SRSF12 INTS7 SRSF3 NOVA1 STEEP1 SMNDC1 SNRPE SRSF5 TFIP11 SNRNP48 YJU2B MOV10 FMR1 C1QBP CPSF6 MTREX RBMX PRPF38B KHSRP DDX19B MATR3 LSM2 YBX3 SRSF9 DDX3Y LSM4 PPIH NCBP1 ILF2 PRPF6 HNRNPH3 U2AF2 BAG2 SAP18 CWC27 RNPC3 YJU2 ZNF326 HTATSF1 ZBTB35 DHX38 INTS4 SF3A3 PRPF39 ALYREF SRPK2 PRPF3 TOP1MT RNF113A PRPF4 IGF2BP3 SEC31B DDX18 CDC5L PLRG1 RBMS1 SRPK1 CELF3 RBM8A DHX36 SNRPB DHX8 SF1 PRPF19 CLK2 ZC3H18 TOE1 DHX40 SNRNP27 DDX50 SRSF2 DHX35 CELF2 PRPF40B HNRNPLL PRPF38A SNRPD3 RBM14 THRAP3 WDR83 DHX16 DDX23 PCBP2 ZNF830 CCDC12 HNRNPA1 CLNS1A QKI DDX46 DHX15 AGGF1 DDX3X CFAP20 SAP30BP RBM4B PCBP4 C9orf78 KIN JUP SF3A2 RBM7 NELFE CELF4 RBBP6 HNRNPUL1 RBM26 DNAJC6 AQR RBM5 ELAVL1 CLASRP LUC7L PPWD1 ESS2 ELAVL3 HSPA1A SUGP1 RBMXL2 CDK10 RACK1 ZMYM3 SF3B1 INTS6L CTNNBL1 ILF3 NSRP1 SNW1 EIF3A FAM50A KHDRBS3 NCBP2 PPIE SNRPG INTS1 HNRNPAB SF3B2 WBP11 LSM1 RBM4 KHDRBS1 RBM42 PPP1R8 VIRMA GPATCH3 ISY1 PPIL4 ACIN1 SDE2 PPIG NUDT21 PRP4K TRA2A RBM23 PRPF40A DDX21 PABPC1 SSB PRMT5 EFTUD2 RAVER2 RBM15B THOC7 EEF1A1 CWC22 WTAP HNRNPM FUBP1 RBM22 SNRPC RBM10 GPATCH8 SRSF7 HNRNPR SNRPD2 SPEN HNRNPH1 CCNQ ZC3H13 ZC3HAV1 GEMIN2 THOC1 HNRNPA0 SNRPN WDR77 GPKOW DDX39A IK HSPB1 CSN3 NONO SRPK3 TTC14 SNRPD1 ELAVL4 PRPF18 PAXBP1 PPIL1 SNRNP200 SF3B3 FRG1 DDX5 CDC40 DHX9 ZC3H4 MAGOH MBNL2 NOVA2 THOC3 BCAS2 MYEF2 RBM47 SNIP1 RBM17 CDK12 SYF2 SNRPF HNRNPA2B1 USP39 DDX1 SNRNP25 LSM10 PDCD7 ZC3H11A CIRBP PUF60 PTBP1 SNURF THOC2 MFSD11 PNN HSPA1B ZRSR2 BUD13 PCBP1 SF3B4 GEMIN5 ZCCHC8 SFPQ PPP1CA SRSF1 NRIP2 PRCC LUC7L2 CRNKL1 BCAS1 HNRNPK ELAVL2 PPIL2 SF3A1 PTBP3 TIAL1 SART1 HNRNPF RNF213 EIF2S2 PRPF8 CLK1 SREK1 RNF20 EIF4A3 CACTIN CLK3 ZCCHC10 SRSF4 LSM3 TRA2B CELF5 DDX39B BUB3 RAVER1 UBL5 DDX20 U2SURP DDX27 MBNL1 WBP4 HSPA5 TAF15 SNRNP35 BUD31 LSM5 FAM50B SNRNP40 RBM27 SRSF10 CD2BP2 DHX57
Column: Table_1.xlsx-TableS1-Unnamed_1
Caption: et al., 2018; Wang et al., 2019; Gong et al., 2020, as shown in **Supplementary Table S1**  Click here for additional data file

Genes (389): CRNKL1 GPKOW TIAL1 SNRPG DHX16 SNRPB THOC7 CCAR1 PRPF31 PUF60 LSM6 SRSF5 CIRBP LSM8 CDK10 SF3B5 INTS1 SNRPD1 DDX3X TFIP11 PPIL2 CACTIN RBM4B DDX6 SYF2 DDX23 PRMT5 WDR77 HNRNPUL1 SNURF HNRNPLL LSM4 JUP SF3B4 RACK1 THOC3 KHDRBS1 RBM27 SNRPB2 RBMX HNRNPH1 TRA2B RNF34 DDX39B WTAP CELF4 ISY1 HNRNPC MBNL1 RBM25 SNRPE CDC5L ZC3H18 FUBP1 USP39 ZNF326 RBM26 DHX57 CLK1 EFTUD2 CWC27 SSB RBM10 HNRNPF PTBP1 BUD13 NOSIP HTATSF1 PRCC SNIP1 RBM47 TOPORS SF3B1 NSRP1 DHX34 DDX42 HNRNPA1 SRSF9 ZRANB2 PRPF6 SNW1 DHX38 DHX35 DDX21 CWC22 PCBP4 FAM32A SRSF4 CLK3 NOVA2 FUS C1QBP TAF15 SFPQ XAB2 ELAVL4 HSPA1B DDX27 PDCD7 FRG1 HNRNPUL2 NRIP2 ZNF207 SNRNP40 CWC15 PCBP1 SRSF7 ZNF346 CSN3 ZCCHC8 SF1 PLRG1 INTS4 LSM5 DDX5 RBM45 NUMA1 IK HNRNPD CELF1 DDX50 LENG1 DHX8 PRPF39 WBP11 HNRNPAB TTC14 RBM5 PPIL1 SRSF1 RBM42 DDX39A ACIN1 PRPF40B PTBP3 RNF40 ESRP1 CFAP20 PAXBP1 DHX30 HNRNPH3 SF3A2 CELF5 RBM15 NELFE FAM50B CLK2 ZCCHC10 DHX36 SRPK1 SMN1 LSM1 RNF20 PCBP3 SDE2 U2AF1L4 SNRNP48 HNRNPCL1 MATR3 RBFOX2 CLK4 TNPO1 PNN ELAVL1 THOC6 SNRNP35 PRPF40A FRA10AC1 HSPA5 RBM3 THRAP3 NCBP1 SNRNP70 EEF1A1 SNRNP25 RAVER1 SF3A3 RBM15B SRSF3 ILF2 YJU2B NKAP DHX40 PRP4K INTS6 YBX3 TRA2A C9orf78 YJU2 GRSF1 PTBP2 VIRMA PPIH ZCRB1 TXNL4A AGGF1 DNAJC6 RBMXL1 CCNQ SRRM2 SNRPA ZMAT2 RAVER2 EIF2S2 RALYL DDX20 CWC25 RBMXL2 DDX46 SMU1 PPWD1 CDK12 NCBP3 SNRPA1 MSI2 RNPC3 SNRPC ZC3H13 HSPA1A DDX18 NOVA1 U2SURP ELAVL3 PSIP1 RNF213 TCERG1 HNRNPU DDX19B LUC7L MAGOH U2AF2 CHERP PRPF19 HNRNPM STEEP1 SRSF12 INTS5 RBM14 SRRM1 ELAVL2 SRSF10 MBNL2 THOC1 CELF2 SF3B2 CDK11A CTNNBL1 SAP30BP KHDRBS3 CELF6 DAZAP1 SRSF2 LSM2 SMNDC1 TOE1 MFAP1 ZNF830 HNRNPA0 HNRNPDL LUC7L2 GPATCH8 RBM17 NCBP2 FAM50A SNRPF HNRNPA2B1 YBX1 SLU7 RBMS1 ZC3HAV1 DNAJC8 FMR1 TRIM24 SNRNP200 THOC2 SUGP1 PRPF4 PPIL3 RNPS1 RNF113A CD2BP2 NUDT21 EIF3A SEC31B HNRNPR ZRSR2 MBNL3 ZC3H4 RBM8A DDX1 HNRNPH2 RBM4 SRSF11 PQBP1 LUC7L3 ESRP2 SPEN INTS3 PPP1R8 PRPF38B MTREX PPM1G GEMIN2 DDX41 ZBTB35 PHF5A ESS2 KIN PPIG RBMX2 SF3A1 GPATCH1 SYNCRIP TIA1 THOC5 RBM22 FUBP3 MYEF2 CLNS1A SART1 BUD31 LSM10 INTS7 CCDC12 RBM7 RBM23 SRPK3 ZMAT5 EIF4A3 DDX17 HSPB1 RALY CPSF6 QKI DHX15 SRRT HNRNPL KHSRP WBP4 MSI1 INTS6L TOP1MT PCBP2 PPIL4 LSM7 HSPA8 ZMYM3 SNRPD3 SNRPD2 DDX3Y HNRNPA3 PRPF38A DDX19A ILF3 PRPF18 PSEN1 U2AF1 DHX9 CDC40 CELF3 CLASRP PRPF3 NONO MOV10 SNRNP27 ZFR PRPF8 SF3B3 SRSF8 GPATCH3 PPP1CA SNRPN SRPK2 PABPC1 IGF2BP3 ZC3H11A MFSD11 HNRNPK SREK1 TRIR RBBP6 LSM3 PPIE SRSF6 SAP18 RBM39 GEMIN5 WDR83 UBL5
Column: Table_1.xlsx-TableS1-Unnamed_2
Caption: et al., 2018; Wang et al., 2019; Gong et al., 2020, as shown in **Supplementary Table S1**  Click here for additional data file

Genes (55): SYNCRIP HNRNPA2B1 RBM4 SRRM1 FMR1 KHDRBS1 TRA2A ESRP2 KHDRBS3 KHDRBS2 HNRNPA0 ELAVL1 KHSRP ELAVL3 RBM5 HNRNPA3 HNRNPM NOVA2 PTBP1 TIAL1 TRA2B QKI HNRNPC ZRANB2 YBX1 RBM25 HNRNPH2 RBFOX2 RBMX HNRNPH3 MBNL1 HNRNPH1 HNRNPL SF3B1 HNRNPA1 HNRNPU ELAVL4 DAZAP1 SRP54 HNRNPD PCBP1 NOVA1 SFPQ HNRNPK FUS PTBP2 ESRP1 PCBP2 SF1 HNRNPLL TIA1 HNRNPDL TARDBP ELAVL2 HNRNPF
Column: Table_1.xlsx-TableS1-Unnamed_3
Caption: et al., 2018; Wang et al., 2019; Gong et al., 2020, as shown in **Supplementary Table S1**  Click here for additional data file

Genes (289): PCBP1 NUP54 SRSF5 SNRPB SNRNP35 NUP160 SF1 CWC25 FUS NXF2 HNRNPC HNRNPD RBMXL3 POLR2J DHX15 SF3B5 THOC5 HSPA1A SNRNP200 POLR2F SRRM2 RNMT NUDT21 NUP210 FIP1L1 RBM22 SFPQ SNRPD1 CPSF4 NXF1 THOC3 RNPC3 ISY1 HSPA1L RBM5 CLK4 DDX39A TXNL4A RP9 CCDC12 NCBP2 PABPN1 EFTUD2 POLR2H SRSF9 POLR2L SF3A1 SRSF6 PRPF6 WDR33 SF3A2 HNRNPF AQR RBM17 POLR2I NUP50 HNRNPUL1 NUP98 HNRNPH2 DDX20 DDX5 SRRM1 SNRPD3 PPM1G NUP37 SRSF2 THOC2 NUP188 SUPT5H BCAS2 NUP93 U2AF1 POLR2B CDC5L BUD31 POLR2A PRMT2 THOC6 NCBP1 PRPF4 ACIN1 CTNNBL1 SRPK1 RAE1 HSPA6 SNW1 SRP54 CCAR1 SUGP1 DHX38 METTL14 SNRPD2 PTBP2 SLU7 PCF11 SNRPA PSKH1 SART1 PRPF31 POLR2D CELF2 PRMT1 PRPF38A ISY1-RAB43 CLK2 THOC7 CD2BP2 DHX16 SNRNP25 RBMX SF3B1 PPWD1 GCFC2 RBM39 PCBP2 TFIP11 U2AF1L4 LSM6 CSTF2 RBM8A NUP43 DICER1 CELF4 SRSF3 SNRPN PRPF19 DDX23 TPR RBMXL1 ALYREF MAGOHB SRSF7 PTBP1 ZMAT5 HNRNPA2B1 HNRNPAB PRPF40B NONO LUZP4 NXT1 CWC27 NUP88 HNRNPA0 SNRPB2 LSM7 CSTF1 CWC15 SYMPK AAAS HNRNPM CWC22 ELAVL1 SRSF10 POLR2E PPIH PPIL1 NUP205 SF3B3 SNRPA1 SMC1A RBMXL2 NUP214 CASC3 SRSF4 NXF2B LSM2 MAGOH CPSF3 NDC1 SNRPE RANBP2 SMNDC1 CLASRP DHX8 HSPA8 SRSF1 SRSF8 UPF3B NUP107 THOC1 PRPF8 YBX1 DDX46 TCERG1 LSM5 WBP11 NUP155 POLR2C HNRNPL LSM4 SARNP HNRNPH1 POM121 SNRNP40 SEH1L GTF2F2 TMED10 POLR2K CHTOP TRA2B CLK3 USP39 PRCC PQBP1 ELAVL2 SRSF11 SREK1 PRPF18 RBM25 PLRG1 CLP1 CPSF2 NUP35 PRPF38B PRPF40A HSPA1B CELF1 XRN2 GPKOW WTAP U2SURP DNAJC8 HSPA2 PUF60 SUGP2 U2AF2 ZC3H11A SFSWAP CPSF1 CLK1 HNRNPA1 CSTF3 TRA2A ZRSR2 SF3B4 SNRNP27 DDX39B HNRNPA1L2 METTL3 SF3A3 RNGTT CSTF2T PPIE CDC40 DHX9 HNRNPR POLR2G SNRPC HNRNPCL1 XAB2 DDX1 CPSF7 SYF2 SNRPG NUP85 DDX42 PAPOLA NUP62 ZCRB1 NUP153 SRPK2 HNRNPA3 GTF2F1 SNRNP48 POM121C SNRPF PDCD7 EIF4E LSM8 SF3B2 POLDIP3 CHERP SLBP NUP133 PRP4K PRPF3 HNRNPU LSM3 FYTTD1 RNPS1 SNRNP70 CRNKL1 WBP4 SRRT EIF4A3 SPOP ZMAT2 HNRNPK PHF5A
Column: Table_1.xlsx-TableS1-Unnamed_4
Caption: et al., 2018; Wang et al., 2019; Gong et al., 2020, as shown in **Supplementary Table S1**  Click here for additional data file

Paper: PMC7841428
